Paper: PMC8024580
Gene lists read by software from the paper's tables and supplementary files (Rummagene). Names were converted to human gene symbols, whatever the organism studied; row order is not kept.

Column: fimmu-12-647209.nxml--Unnamed_1
Caption: gene set in prediction of immune infiltration status in the two datasets respectively ( **Table 1**)  Stepwise Regression Model for Compression of Immune Infiltration Related Genes(Intercept)SH2D1APNOCLAIR2ICOSHEMGNGTSF1L
Genes (6): GTSF1L HEMGN ICOS LAIR2 PNOC SH2D1A
